Source: Rummagene, which extracts columns of genes from supplementary tables. Genes are given as human symbols even where the study used another organism, and not in the table's order.

Genes (21): FCER1A, GATA2, GATA3, GSDMB, HLA-A, HLA-DQA2, HLA-DRB1, HLA-DRB4, HLA-G, IKZF2, IL33, IL33R, IL5, LPP, NFATC2, PLCL1, PTGER4, SH2B3, SLC25A46, SMAD3, STAT6
Column: cea0045-0021.nxml--Gene_s
Caption: date by the GABRIEL consortium which involved 10 365 cases and 16 110 controls [**2**]  Susceptibility genes for allergic traits recently identified by Genome-Wide Association Studies (GWAS)FCER1AIL13/RAD50HLA-DRB1HLA-GHLA-AHLA-DQA2STAT6IL4R/IL21RTMEM232/SLC25A46/TSLPHLA-DRB4C11orf30/LRRC32IL1RL1PLCL1LPPTLR1/6/10IL2/ADAD1PTGER4SLC25A46WDR36/CAMK4HLA-DQA1/DQB1HLA-B/C/MICAMYC-PVT1IL33GATA3FOXA1/TTC6SMAD3GSDMBNFATC2IKZF2GATA2IL5SH2B3

Paper: PMC4298800
